Paper: PMC5440081
Source: Rummagene, which extracts columns of genes from supplementary tables. Genes are given as human symbols even where the study used another organism, and not in the table's order.

Column: v1.xml-Table_1-Gene
Genes (13): MYF5, MCM6, PAX7, CHEK1, CDK1, MYF6, RPS15, MYOD1, BUB1B, GAPDH, ESPL1, PLK1, CDC20

Column: v1.xml-Table_3-Name
Genes (13): MCM6, ESPL1, PAX7, PLK1, CDK1, MYOG, CHEK1, CDC20, BUB1B, DES, MYF5, MYOD1, MYF6
